Gene lists read by software from the paper's tables and supplementary files (Rummagene). Names were converted to human gene symbols, whatever the organism studied; row order is not kept.

Genes (19): ATAD2B, COPZ1, COQ6, EPHX2, FLCN, GDAP2, IK, NAB1, NDUFV1, OTOA, PAQR3, PIF1, PRDM9, SLC18B1, TLL1, TMX1, TNIP1, UCKL1, YY1
Column: ECE3-12-e9309-s001.docx-4-gene_symbol
Caption: the online NCBI nt database. Based on the morphology and the blast results (Table **S1**)  Tables S1–S8  Click here for additional data file

Genes (23): ABT1, ADSL, AP5B1, BACC1, CFAP20, CHMP7, CSTF1, CXXC1, ERP44, FLOT1, GTF2B, LRRC41, METTL17, MTMR9, ODAD4, PLSCR1, PPIL3, RNGTT, SEC62, SFT2D2, SIRT6, SPICE1, UNC13B
Column: ECE3-12-e9309-s001.docx-5-gene_symbol
Caption: the online NCBI nt database. Based on the morphology and the blast results (Table **S1**)  Tables S1–S8  Click here for additional data file

Genes (7): CDC23, CFAP107, EPS15, JPH3, PRKN, SLC4A1AP, WDR81
Column: ECE3-12-e9309-s001.docx-6-gene_symbol
Caption: the online NCBI nt database. Based on the morphology and the blast results (Table **S1**)  Tables S1–S8  Click here for additional data file

Genes (23): ANKRD7, ARID3A, ATP9B, C11orf16, DAGLB, DCHS2, KTI12, LIG1, LIN9, MORN3, OTOA, PRPF18, RAB1A, RAB3IL1, RRS1, SLC25A38, SLC25A42, TBATA, TIMMDC1, TLL1, TMUB2, TRNAU1AP, UBE2G1
Column: ECE3-12-e9309-s001.docx-7-Gene_symbol
Caption: the online NCBI nt database. Based on the morphology and the blast results (Table **S1**)  Tables S1–S8  Click here for additional data file

Genes (26): AARS1, ANKRD16, C4orf51, CARHSP1, CDK5, CFAP20, DDR2, DPH1, ESF1, FBXO8, FLACC1, NOL9, PMS1, PNN, PPP1R12A, PUS10, RAB14, RBPJ, RRP8, RTKN, SCNM1, SEC62, STKLD1, TPGS2, TTC1, VWA8
Column: ECE3-12-e9309-s001.docx-8-Gene_symbol
Caption: the online NCBI nt database. Based on the morphology and the blast results (Table **S1**)  Tables S1–S8  Click here for additional data file

Genes (8): ATP5F1C, CLIC6, POC5, PRKAA1, RHOT2, RNF20, SCYL3, SLC25A34
Column: ECE3-12-e9309-s001.docx-9-Gene_symbol
Caption: the online NCBI nt database. Based on the morphology and the blast results (Table **S1**)  Tables S1–S8  Click here for additional data file

Genes (16): ALG14, ATXN7L3, BTRC, CCDC186, EIF2S1, LDLRAP1, PPP3CA, RTCB, SGPL1, SMNDC1, STX16, TAOK1, TDRKH, TGFB1I1, TRAK2, YTHDC1
Column: ECE3-12-e9309-s001.docx-10-Gene_symbol
Caption: the online NCBI nt database. Based on the morphology and the blast results (Table **S1**)  Tables S1–S8  Click here for additional data file

Genes (20): ABCF1, ATXN7L3, BCAT1, BRD2, CCDC186, EIF2S1, LDLRAP1, MITF, PPP3CA, PSMD14, RAD54L, RUBCN, SGPL1, SMARCA4, STX16, TAF1, TAOK1, TDRKH, TMED7, TRAK2
Column: ECE3-12-e9309-s001.docx-11-Gene_symbol
Caption: the online NCBI nt database. Based on the morphology and the blast results (Table **S1**)  Tables S1–S8  Click here for additional data file

Paper: PMC9486505
